Source: Rummagene, which extracts columns of genes from supplementary tables. Genes are given as human symbols even where the study used another organism, and not in the table's order.

Genes (5): CASP3, ACTB, PRKACB, GATA2, TSC2
Column: 41598_2021_Article_81961.nxml--Gene
Caption: levels of selected genes were elevated in PD patients compared to healthy controls (Table **6**)  Fold chance values of RT-PCR and microarray dataPRKACBTSC2GATA2PI3KCACASP3

Paper: PMC7841172
